Gene lists read by software from the paper's tables and supplementary files (Rummagene). Names were converted to human gene symbols, whatever the organism studied; row order is not kept.

Genes (6): ALKBH5, FTO, YTHDF2, IGF2BP2, YTHDF1, METTL3
Column: MCO2-5-e787.nxml-TABLE_1-Regulator

Paper: PMC11496571
